Paper: PMC11870169
Source: Rummagene, which extracts columns of genes from supplementary tables. Genes are given as human symbols even where the study used another organism, and not in the table's order.

Column: mmc1.xlsx-Sheet1-Supplementary_Table_1_List_of_Taqman_Probe
Genes (7): CTLA4, FOXP3, HPRT1, ICOS, IKZF2, TIGIT, TNFRSF18

Column: mmc1.xlsx-Sheet3-Supplementary_Table_3_List_of_FACS_antibody
Genes (12): CD4, CTLA4, FOXP3, ICOS, IKZF2, IL7R, NFKB1, NFKB2, RELA, RELB, TIGIT, TNFRSF18
